Paper: PMC2724418
Gene lists read by software from the paper's tables and supplementary files (Rummagene). Names were converted to human gene symbols, whatever the organism studied; row order is not kept.

Column: 1471-2164-10-337-S3.xls-Sheet1-Unnamed_1; 1471-2164-10-337-S4.xls-Sheet2-Unnamed_1
Caption: genomes identified 19 candidate imprinted genes on the porcine Affymetrix Genechip (see additional files **3**)  Additional file 3Comparison of normalized expression levels of candidate imprinted genes between E75 and L75. The data listed the normalized expression levels of imprinted genes in E75 and L75  Click here for file
Genes (12): IGF2, NNAT, CD81, DIO3, DCN, PGAM5, MEST, COMMD1, COPG2, SDHD, NAP1L4, ASCL2

Column: 1471-2164-10-337.nxml--Gene
Caption: growing, whereas Large White pigs continue to increase the surface area of the placenta [**1**]  Candidate genes may have important function in placentaHOXA13TSP-1HAND2GRPTGS1MED14CHD8FUT8PREP1SLC16A10SLC2A12SLC25A24SLC1A1SLC20A1DIRAS3PLAGL1DCN
Genes (16): SLC1A1, SLC2A12, HOXA13, PLAGL1, MED14, SLC25A24, THBS1, PKNOX1, FUT8, PTGS1, SLC16A10, SLC20A1, CHD8, DIRAS3, DCN, HAND2

Column: 1471-2164-10-337-S6.xls-Sheet1-Supplementary_Table_6_Primer_pairs_designed_for_genes_selected_for_validation_by_Real_time_RT-PCR_and_SNP_detection
Caption: were detected by the Affymetrix GeneChip. The primers used are listed in additional file **6**  Additional file 6Primer pairs designed for genes selected for validation by real time RT-PCR and SNP detection. The file listed all primer pairs designed for real time RT-PCR and SNP detection  Click here for file
Genes (12): SLC38A4, PLAGL1, CDH5, DIO3, ALDH1A1, RPL32, ASCL2, WIF1, VEGFA, DIRAS3, PON2, FLT1
